Paper: PMC8931969
Source: Rummagene, which extracts columns of genes from supplementary tables. Genes are given as human symbols even where the study used another organism, and not in the table's order.

Column: 13148_2022_1261_MOESM2_ESM.xlsx-Table_S3-Supplemental_Table_S3_RT-qPCR_oligonucleotides_used
Caption: and were processed following standard operating procedures. Lung adenocarcinoma patients were diagnosed from August **2**  Additional file 2. Supplementary Tables S1–S6
Genes (21): SMARCD2 DPF2 ACTL6A SMARCC1 ARID1B SMARCE1 SMARCA2 BCL7A GAPDH PBRM1 SMARCA4 ARID2 SMARCB1 ARID1A PHF10 BCL7C BRD9 SMARCD3 SMARCC2 DPF3 SMARCD1

Column: 13148_2022_1261_MOESM2_ESM.xlsx-Table_S4-Supplemental_Table_S4_SWI_SNF_subunits_pulled_down_with_SMARCA4_in_NL20
Caption: and were processed following standard operating procedures. Lung adenocarcinoma patients were diagnosed from August **2**  Additional file 2. Supplementary Tables S1–S6
Genes (21): BCL7A BICRA SMARCA4 BRD7 ACTL6A ARID1B SMARCD2 SMARCB1 PBRM1 DPF3 ARID2 SMARCC2 BCL7C DPF2 SMARCD1 ARID1A BRD9 SMARCC1 PHF10 SMARCD3 SMARCE1

Column: 13148_2022_1261_MOESM2_ESM.xlsx-Table_S5-Unnamed_4
Caption: and were processed following standard operating procedures. Lung adenocarcinoma patients were diagnosed from August **2**  Additional file 2. Supplementary Tables S1–S6
Genes (551): C1QBP CLIC1 YARS1 BICRAL S100A14 EIF3B KPRP POLR2H CBX3 PRDX6 RPL4 ARCN1 S100A6 RPL8 AHNAK TMPO IPO9 CPSF7 GGCT EEF1D DSC1 FERMT2 BCL9 DSP GSDMA MT-CO2 CTPS1 TGM3 PRKDC S100A7A BICRA COL1A1 PPIA CFL1 NUTM1 UGT2B28 FLNB FASN RANGAP1 GRN BCAS2 DARS1 PSMC3 GSPT2 NOP2 MRPL12 P4HB HNRNPH1 RCN1 RUVBL1 H1-5 BLMH BAG2 COLGALT1 EIF3A H1-4 CPNE1 SFXN1 PARP1 ATP5F1A SSRP1 PARK7 AHSA1 DBT RPL7A FLNA DDX1 RPS16 PDIA3 SFN CLU PSMD2 ARID1B RPLP1 BNIP1 COPG1 ETF1 CAPZA1 RUVBL2 PSMC1 STOML2 PPP2R1A NUDT21 HSP90B1 MARCKS HAL HYDIN RPS6 KPNA3 PSMA2 RPSA CALML5 UQCRC2 MTX2 PUF60 RBM14 TAGLN2 NAMPT CCT2 TNK2 PPIB S100A9 AIMP1 TUBB4A HNRNPA3 SMARCA4 TMED9 RPN2 RPS8 RTN4 COL1A2 TUBB4B LGALS7 BCL7B MATR3 EEF1B2 TUBB ARG1 FN1 RPL35 ACTL6A COTL1 COIL PLEC SYNE2 ACTG1 KPNA2 EIF2S1 RPL24 CANX RPL10A RPS28 VDAC3 PCDH9 SETD2 ELAVL1 DHX15 SMARCD2 PRDX1 EIF4G1 RPL23 HMGB2 TCP1 RPL12 MCM7 POF1B RPL3 PSMD4 RPS3A TP53 SNRPD1 HSPE1 U2AF2 RAN XTBD1 RPS18 RPL38 RPL17 TUBA4A RPL7 PPA1 SBSN MYL6 CAD NPM3 RFC1 GM2A ICE1 PDIA6 NAP1L1 BCL7C COL14A1 CAPRIN1 MAPK1IP1L APOD TFAP4 FARSA RPS12 IQGAP1 RAB7A NUP93 SFPQ HUWE1 H1-10 SSBP1 AZGP1 PMS1 ATP5F1B SLC20A2 RPL32 PPME1 CCT8 RPL18 RPL22 RPA1 RPL13 VARS1 CYB5B SRP14 CALML3 ARGLU1 ARL1 GDPD3 RARS1 RPL21 RANBP1 IPO5 EIF3E SMARCD3 TOP1 YWHAB SMARCC2 FEN1 KRT18 CTNNA1 TMED10 MTCH2 PYGB TMEM263 HNRNPA2B1 PDHB NCKIPSD PEF1 RPL30 RPS17 EEF2 SUCLG1 ICA1L CCT5 CAVIN1 CSNK2B ARID1A SMARCC1 SLC25A11 RPS14 EPRS1 TUBB6 RPS15 EIF3F CA9 PSMD3 DNAJB6 PRDX2 CDC5L RPS25 NCCRP1 NUP62 MYH9 ARHGEF2 SLC25A6 GAPDH CASP14 PLP2 H1-3 ATP5F1C GARRE1 SRSF11 COL3A1 TRIM21 SRM AIFM1 SEC22B PKM EIF3M DDX17 LMNB2 KPNB1 ITPKB DPF2 TUFM POLR3D PBRM1 RPL18A CAV1 SEMG1 LDHB BCL7A HNRNPF RPL15 ARPC3 DSC3 RNH1 FKBP4 VTA1 P4HA1 SLC1A5 KARS1 TGM1 RBM25 EIF4A1 GART HBA1 IARS1 PYCR2 TARDBP PTBP1 JUP EIF2S2 SEC61A1 RPS29 ELOVL1 YWHAG ARID2 PRPF19 DSTN LARS1 RPS26 PCBP1 PHGDH SYNCRIP RPA3 LAMP1 PGAM5 PHB1 SERBP1 HSPA5 YWHAQ EEF1E1 SNRPF EIF5B HNRNPU EIF6 IVL CAT SRSF3 NAF1 NONO SQSTM1 ATP1A1 RPS4X EIF3I TMX1 TEP1 RPL37A YBX1 VDAC2 CCT7 LRRC59 HSPD1 KHSRP CPSF6 PAICS KPNA4 RPL9 FABP5 AASDHPPT PSME2 RPN1 RAB5C VCL CTNND2 NDUFS2 DPF1 HACD3 CSTA EIF4A3 RPS13 ACOT7 IGF2BP2 SRP72 COPA RTCB LMNB1 DSG1 SERPINB12 POLR1C PCNA DNAJA3 PFN2 RPS23 LMNA POLDIP3 HSP90AB1 HNRNPK SNRPA MCM6 IMPDH2 SSB LEPR RPS9 AGER CTSD HNRNPA0 HSPA8 HBB EIF2AK2 ANXA1 MAVS S100A8 HSPB1 KPLCE PSMD14 MVP LGALS1 TASOR2 NUCLEOLIN CKAP4 VIM PSMA3 BSG KALRN DLAT LECT2 DLD SSR4 RPL11 MCM4 COPE RPS15A STAU1 DDX6 PFKL LDHA CLTC RPL29 TOMM20 ATP5PO MDH2 PSMD6 PHB2 UBR5 RPS3 CSE1L TRAM1 NPM1 RTRAF PRPF40A S100A13 YWHAZ DNAJA2 CCT3 HNRNPM PTGES3 RAB14 SLC25A3 H1-2 DCD WARS1 SMARCD1 LUC7L3 RPL34 COPB1 SNAP47 PCMT1 GOLGA4 ATP5PB DPF3 RPL14 DNAJA1 VDAC1 RPS11 ENO1 GCC2 TRAP1 CDSN MTHFD1 SF1 GMPS PFKP NACA BANF1 CD44 RACK1 SRRM2 RPS5 TIMM50 HSPA9 PLOD3 RPLP2 RPL5 ILF2 FXR1 TMED2 YWHAE BRD7 RPL28 RNASE4 EHD2 HSPH1 RPS20 SMC4 SLC3A2 GLUL DDX5 CAND1 G3BP1 PNN PIP PSMC2 RPL27 IMMT S100A11 PYGL CSTB RPL27A STAT1 CCT6A BRD9 SNRPD3 NAP1L4 FLG2 H4C1 TUBB8 PKP1 SAR1A XRCC5 DYNC1H1 PYCR1 ECM1 ATP2A2 PSME1 PHF10 DYNC1LI2 S100A7 TPI1 RPS19 SMARCE1 HSP90AA1 RPS2 PGK1 TMEM109 CRNN SERPINH1 CHTF8 MAP4 ZMIZ1 DHX9 A2M RPS7 PRPF8 XRCC6 USP44 EEF1G RPL23A RPL6 RPL31 SMARCB1 CYB5R3 PARVA CKB LSM4 SCNN1G SLC16A1 USP10 RPS24 RPL19 COPS3 GSK3B CCT4 SEMG2 ALYREF
